Gene lists read by software from the paper's tables and supplementary files (Rummagene). Names were converted to human gene symbols, whatever the organism studied; row order is not kept.

Genes (9): CDS2, DGKA, GAPDH, GPX4, IMPA1, MUC2, NDUFS8, PCYT1A, TJP1
Column: toxins-17-00467.nxml-Table_1-Gene

Paper: PMC12474391
